Paper: PMC7037402
Gene lists read by software from the paper's tables and supplementary files (Rummagene). Names were converted to human gene symbols, whatever the organism studied; row order is not kept.

Column: molecules-25-00578.nxml--Groups
Caption: Many proteins with BRD belong to chromatin remodeling or modifying enzymes. As shown in **Table 1**  Human bromodomain family and its featuresBRD IBPTFCECR2GCN5L2PCAFBRD II (BET)BRD3BRD4BRDTBRD IIIBRD8BBRWD3CREBBPEP300PHIPWDR9BRD IVATAD2BBRD1BRD7BRD9BRPF1BRPF3BRD VBAZ2BSP100SP110SP140SP140LTRIM24TRIM33TRIM66BRD VITRIM28BRD VIITAF1TAF1LZMYND8ZMYND11BRD VIIIPBRM1SMARCA2SMARCA4
Genes (34): ATAD2B, BAZ2B, BPTF, BRD1, BRD3, BRD4, BRD7, BRD9, BRDT, BRPF1, BRPF3, BRWD1, BRWD3, CECR2, CREBBP, EP300, KAT2A, KAT2B, PBRM1, PHIP, SMARCA2, SMARCA4, SP100, SP110, SP140, SP140L, TAF1, TAF1L, TRIM24, TRIM28, TRIM33, TRIM66, ZMYND11, ZMYND8
